Paper: PMC7556317
Gene lists read by software from the paper's tables and supplementary files (Rummagene). Names were converted to human gene symbols, whatever the organism studied; row order is not kept.

Column: v1.xml-Table_1-r2
Genes (6): C6 C7 C4A C5 C3 C2
